Paper: PMC5482730
Source: Rummagene, which extracts columns of genes from supplementary tables. Genes are given as human symbols even where the study used another organism, and not in the table's order.

Column: bjc201783a.nxml--Gene_name; bjc201783x4.docx-0-Gene_Name
Caption: conducted in the Hammersmith and TOC-Charité data sets, as well as TCGA data set (**Table 2**)  Six candidate loci validation analysis in the Charité cohort using bisulphite pyrosequencing of differentially methylated loci associated with survival in patients with the least residual disease (total debulk n=47)FGF4ITGAEFGF21MYLK3MYLK2MYL7
Genes (6): FGF21, FGF4, ITGAE, MYL7, MYLK2, MYLK3

Column: bjc201783x3.docx-0-Gene_Name
Caption: Click here for additional data file
Genes (27): ACTN3, ARHGEF6, CHAD, CTNNA3, DIAPH2, FGF1, FGF21, FGF4, FGF6, ITGA6, ITGAE, ITGAL, ITGAM, KDR, LAMA1, MAPK3, MYL7, MYL9, MYLK, MYLK2, MYLK3, PAK2, PIK3R5, RASGRF1, TNXB, VAV1, VEGFC
